Gene lists read by software from the paper's tables and supplementary files (Rummagene). Names were converted to human gene symbols, whatever the organism studied; row order is not kept.

Genes (27): SGPP1, ACADS, MYRF, CYP3A43, CASP9, PYROXD2, UNC119B, AGMAT, FOLH1, CYP3A7, CERS4, TMPRSS11E, DDI2, CELA2B, NAT2, FADS2, SLC6A13, SPPL3, VNN1, MLEC, SLCO1B1, KLKB1, NAT8, HPS1, SLC22A16, FADS1, DNAJC16
Column: 41598_2019_56496_MOESM2_ESM.xlsx-Table_S3-Unnamed_4
Caption: Supplementary Dataset 1

Genes (1208): ESR1, NFIA, LRRK1, PEBP4, PRKAB2, CNTN5, NELL1, SENP6, YWHAG, TMEM91, ATF1, GPR65, EMILIN2, CLMN, CPEB3, DCAF16, ADGRA1, NR1H2, NR5A2, HPD, PHLDB2, TAS1R1, CDH2, KCNT2, TBC1D1, PLCG2, ASTN2, KIF3C, PROKR1, ITPA, TESPA1, MUC2, KLHL22, AADAT, NRP1, RAB31, ZNF655, NCAPH2, TAFA1, APOM, ST8SIA1, CPA6, GRIK3, JADE2, EPHB2, SLC22A24, PACRG, ITPR1, CFAP300, APP, KANK1, RYR1, SH3GL2, MYOM1, DDI2, MYO1E, CD38, SLC40A1, SYNE1, ZNF618, NR2C2, TRIM4, TEK, NLGN1, GRIK4, PDLIM5, ZC3H13, TACC2, FGF12, KNG1, ERCC6L2, TYK2, TLN2, TNC, SMAD7, SYK, CCDC78, GPM6A, LRBA, OR1Q1, GALNTL6, SMOC1, NDUFA9, GOLGA3, KCNQ1, SERPINF1, ACADS, KLF12, HIPK1, NR3C2, SPOCK3, EYS, EXD1, PLD5, DPP6, SPRED2, HUNK, CDKAL1, SORCS1, SRL, LAMB3, BRINP3, GRIK2, TTC39C, BMPER, KLKB1, PDE1C, SLC7A5, PARD3B, PTPRG, ACKR3, GABRA2, CAPNS1, OPRM1, KCNG3, CCN4, SYN3, THRB, ABTB2, CD44, AHR, SYNPO, MCM9, CAMK2D, CPM, TRPM6, PARP4, STAT5B, CSTL1, HEBP1, PRKCD, EEF2K, FRAS1, MAGI2, CCDC3, SHC2, DGKB, NRIP1, CYP3A43, CHRM3, STPG4, GSE1, MLLT3, CARMIL1, NEK3, OPCML, TXNDC16, THNSL2, HLA-DRB1, FGF2, AOAH, GRAP, GLRA3, PTPRD, MYO1D, SLC24A3, ST3GAL1, LHFPL2, LIG1, ADAMTS2, LIMCH1, SCN3A, UMAD1, SPINT2, LRRK2, AP3S1, SLC22A8, GRIN2B, PPIP5K2, UNC13C, MANBA, DNMT1, ABCG1, PLA2R1, MITF, CPNE4, CACNB4, CHST11, ARHGEF3, AGER, GRSF1, STAMBP, CMC2, FAH, TXNRD1, CSF1R, HDAC4, ROBO2, MAPK4, CD6, TET3, CDC42BPB, ZC3H18, CD5L, CYP7B1, ENPP6, SEMA3E, AGMAT, ENOX1, OR51E2, ASH1L, DMGDH, TENM3, STK38L, IL10RA, NLRP5, ST14, TNRC6B, RNF220, ALDH4A1, NECTIN2, HABP2, HSPA1B, TBC1D16, GRID1, SLCO1B3, BANK1, ELAVL2, SOX6, KDM4C, TLK1, KCNK10, ARK2C, PDE10A, ANGPT1, CPED1, KLHL29, SHROOM3, STK32B, CRHR1, ELP1, PDE1A, NEK4, NEK7, KMO, AKR1C3, TPD52L1, OR8B2, PSD3, ITGA9, ABCC4, GIPC2, RSPO2, OASL, NTNG1, KLK6, SLC22A3, RBFOX1, KCNK9, SUSD4, DEF6, CLTCL1, HYAL3, PRKCZ, ABCG2, HDAC9, PTPRJ, DLGAP1, FASTKD2, WHR1, TNFRSF18, KCNIP4, DNAH12, TINAG, ADCY2, CNTLN, SLIT3, ADAMTS13, CSNK2A2, FOLR1, RGCC, CFHR2, MYO3B, LAMA2, ZMPSTE24, GLRX3, TSEN34, PRKDC, LGI1, ADGRV1, TRA2B, SCAPER, KCNH6, DLG4, SPNS3, DOCK2, PHC3, ABAT, FGF1, SLC45A4, CEP128, TEC, BAD, AFP, NCOA7, LAMC3, GAA, SLC1A3, AMPD3, MYLK4, NRAP, UQCC5, SNRK, SLCO6A1, TMPRSS11E, ADAMTSL1, IFT88, LIMS2, PEX11A, EPHA5, NOTCH1, ZNF831, ENTREP2, PDE6C, MGST3, DDX10, TRABD2B, SSBP2, KCND2, UBE2Q2, KMT5B, UBASH3B, PUS10, AIFM3, SLC22A16, DOCK10, RNFT2, PPARGC1A, CPS1, FER, TSPEAR, ERBB4, KDM1A, SHISA6, APCDD1L, KDM2A, TRDN, NIBAN1, CA6, DNAH11, TCERG1L, P2RX4, FKBP5, C11orf58, FRMD4A, CHAT, RYR3, TAFA5, PDGFC, NOS2, LAMC2, MTTP, CYB5R3, FIG4, QRFP, CYP19A1, PARVA, NDST3, TEAD1, AMPH, CDC14A, DAPK1, GRIN2A, MUC19, FKBP15, CHST9, RGSL1, PGAP2, USP15, DEK, CAT, HSD17B14, WNT3, FLRT2, F13A1, GRM1, RREB1, LMNTD1, PRKD1, ZNF407, NRG1, FMNL2, CD83, CDHR3, MYT1, SYT10, ZNF862, ANO2, PPM1L, BRD2, PCSK2, ECE1, RASGRF1, DRD3, OGDH, CCNT2, ANPEP, TYR, MED15, ANTXR2, NGEF, TRIM25, KCNMA1, CACNA2D1, NELFCD, ZKSCAN5, ZFYVE16, SLC15A1, SLC22A1, SLCO2A1, HMCN1, PRAG1, DSCAM, CHIT1, ENG, PIK3R1, CACNA2D3, MAPK1, CA10, EIF4E2, ABCC12, CAMK4, CHMP7, AGMO, ERICH6, NRXN3, GAN, CEP112, GALC, ALPK2, TMX4, TRIO, GPR141, NECTIN1, SMURF1, DYNC1I1, PLSCR2, KBTBD12, RNF144B, AFG1L, RAB6B, AGBL2, FAM20A, VIPR1, BRAF, PDGFD, MCPH1, GTF2IRD1, MYO18B, TESK2, MSH2, CAMTA1, ADAM10, ULK4, SMAP2, MLEC, REXO4, TPGS2, MYO18A, FHIT, EVA1A, ABHD16A, CHST8, ADAMDEC1, SERPINB10, ABCA7, GSTM3, ACSBG1, STAC, IL1R1, MEI4, AGXT2, ABCC5, PRKAB1, ECHDC3, LRRIQ1, SAR1B, CCDC81, MYOM2, PRLR, PTPRF, RXRA, SSC4D, CSMD1, SLC7A8, LIMK1, H1-1, ZMIZ1, LINGO2, ACSM5, STK39, BBX, SCN9A, STAT3, HTT, DHRS3, HMGCR, EPHX1, ADGRE1, CACNA1A, TNKS2, LEF1, LDLR, ACP1, SHOC2, PTPRN2, DNAH5, SCN10A, TACR1, DBH, KCNQ5, MUC4, SIPA1L2, FREM1, TBCD, IL18R1, C16orf89, CYP4F2, ACVR2A, CIT, DCLK1, CDKL1, NWD2, AAK1, TMEM233, MC3R, ITGA11, COL13A1, TNIK, GRID2, SEMA6D, FFAR4, ABCA12, COL26A1, NR3C1, GRM5, FAM151B, CHFR, AKT3, SORBS2, SORCS3, CNGB3, PIEZO2, COQ8A, BCAM, AGAP1, GOLGA7B, ZNF704, MGMT, ALDH1L2, SNAP25, SGPP1, MYNN, VWF, HLCS, TBC1D22A, CASZ1, DNM1, BAZ2B, CTSV, HERC1, OSMR, SRPK2, LIFR, FAM13B, RIPOR3, RPS6KA2, GRIA1, KLHL1, CPNE5, SUSD5, FZD3, LRRC8D, CD96, SLC7A7, STARD13, SERPINI1, JAZF1, DOK6, SPO11, HELZ, NAT8, GTF2E2, CCDC85C, LPAR3, CDC73, EPHA10, PDK1, HIPK3, PTPRM, RIMS3, CACNG5, CDH13, RYR2, PDE4D, RABGAP1L, LAMB1, GPR162, RFX7, TRPM8, SRC, RNF103-CHMP3, SPATA13, CD4, ZNF679, CASP9, PHKB, NEK5, STAU2, EIF2AK4, SLC22A5, ABCB8, OSGIN1, GLUL, IGLL1, IGF1, PASK, SLC9A3, DNAAF3, PPP1R37, ARHGAP10, CDC42BPA, DLGAP4, F11, DLGAP2, EIPR1, SUCLG2, FMN1, ATP1A2, ZWINT, SEC23B, LRRC4C, TBXAS1, RPS29, TRPM3, FADS1, ADGRE2, HLA-DPB1, CHRNA2, NLN, ABCA1, BPI, SERINC5, ADAM12, AGRN, PPIG, NEDD9, NPFFR2, RIPK1, TRIM44, ADGB, ADAM9, LDLRAD2, MTUS1, TGM3, GRM7, PRKAG2, PRKG1, SLIT2, SKA1, C5, SUDS3, TENM2, TRAPPC9, GLT1D1, MAP2K3, RNF217, UMPS, PRKN, MYRIP, WWOX, PLAA, PARL, ITPR2, KCNAB1, CCR6, BMP5, PLA2G4A, GPC5, STK33, DCLK2, BRSK2, MFSD2B, RELN, AUTS2, GEN1, SGMS1, SLCO1B1, ADHFE1, EPHA3, CACNA1D, HSPA12A, GLIS1, TMEM163, VIPR2, PPM1D, CCDC63, ATP2B2, CFAP45, FARS2, RNLS, LTBP1, IFT54, ACOXL, PPP1R36, NAT2, CNTN3, ANXA9, DNA2, BCAT1, KCNN1, CYP2J2, RAB28, MNDA, ALOX5AP, CRIM1, PDSS2, AKAP19, SNTB1, CYP3A7, PHOX2B, ANKRD33B, C1orf198, IL34, PCDH15, SLC28A1, TCF12, PAH, TTC9, CPXM2, CFB, CERS4, GHRHR, SPHK1, GPR55, KBTBD2, CWC22, PCSK6, STK24, PRIM1, TGM6, EBF2, DCC, BAZ1B, ATP6V1C2, PCM1, PLCB4, RGL1, TEKT1, KIF26B, CSNK1G3, POLR1E, ANO4, TEAD4, FADS3, MCTP1, LATS2, LRRTM4, TOM1L1, AFG2A, MYLK, IARS1, IGF1R, MAP3K1, IMPDH1, JAK1, MKNK1, FSHR, HAL, SLC7A2, MACF1, SHANK2, PAK1, MAL, IL1R2, GAS2L3, SCFD2, NCAM2, ESRRB, MYO16, PXDN, NOX5, COL4A4, PANK2, GPR158, SLC4A4, CRTC1, ADARB2, CENPP, PTH2R, CCL24, ESRRG, MACROD2, LVRN, TMEM132D, BMPR1A, PLCL1, LRRC28, RASAL3, ABCB5, DPP10, HAO2, XXYLT1, CCND3, USH2A, DLG2, OR52B6, DNAJC18, LAMA1, COLQ, GFPT1, VAT1L, SCRN3, ERICH5, HLA-DRB5, FRY, ZNF536, BPNT1, SLC60A1, PLXNA2, MAPKAPK3, SLC6A5, CCBE1, CYRIB, GALNT2, AGBL1, SLC5A4, SCP2, RALGAPA1, CLU, TMEM229B, VEPH1, PEMT, PXDNL, FYN, ADAMTS17, LAPTM4A, SV2B, EPHA7, NLK, RIC3, ALDH1A2, CLN5, ALK, TRABD, MICAL2, QTMAN, SLC6A12, ADAMTS19, MEGF11, CRMP1, IL38, GTF3C4, DCPS, BAALC, GPC6, SPSB4, SH3RF3, WWP2, MLIP, PTPRS, KIAA1328, TNFRSF11B, PSIP1, GAK, ADRA1A, PPP3CA, PLPPR1, SLC9A9, SNX8, ABCA4, SLC22A25, CCNY, NALCN, ABL1, VNN1, KALRN, ZNF333, GCNT1, ADAM7, FSTL4, THEMIS2, BUD13, SIRT1, NTRK2, TSHR, DROSHA, CAMK1D, FABP2, SLC1A2, MAP3K3, TTC7A, DNAL4, MELK, C18orf63, GSN, PKHD1, UTS2, PLG, ITSN1, PTPN12, CPAMD8, KCNH7, PDE8A, ZFTRAF1, DDR1, SLC16A9, GDA, GRHL1, SMC6, DENND2C, SHISA9, IPO11, HNRNPK, EPAS1, UGT1A8, DOT1L, KIRREL3, PRKCQ, GIGYF2, MGME1, P2RX7, LAMA4, SERPINB13, KCNE1, CACNA1C, SULT2A1, B3GAT2, M1AP, PRSS3, PHACTR1, EBF1, RXFP2, LAMB2, COL8A1, GCNT2, ZNF79, SGCZ, FADS2, DENND4C, HTR2A, PTK2B, ENPEP, CDC14B, KCNQ3, RAC2, CAPZA2, UTP6, EPHA8, ARHGEF2, CAMK2G, UNC119B, ABCA2, RASGRF2, CFAP20DC, CNTN4, CACNA1B, CDH23, ITGA2, LUZP2, SH3TC2, CTNNA3, HNF1A, SCTR, CYP4V2, CACNA1G, CCSER1, STYK1, TCEA3, ATE1, TSPAN15, ADAM28, PLCB1, GLI2, LYPD6B, PTDSS1, NCOR2, NCOA2, PKD1L2, OTUD4, ABL2, COBL, PDIA6, RAB44, CDK5, APPL1, CLK1, LIPC, IMPA1, CDK8, NTRK3, PIGK, LDHA, IGFBPL1, HPS1, SACK1F, RAPGEF4, SPATS2L, GRK5, CNTNAP3, RARB, SERAC1, SLCO3A1, EPHA6, MAPK12, MAML2, ASAP2, NISCH, WDR25, DCTN5, GABBR2, PTPA, MMP20, KCNJ6, TRPC6, NHEJ1, LPP, DGKG, AHRR, SMARCA2, RORA, BMP8A, PRKCB, ATG10, ATL1, EFNA5, FAT4, COL23A1, AK9, MBTPS1, KCNH1, OR5T2, SETX, CEMIP, SPAG17, TIGD4, EPG5, PER3, TANC2, ARHGAP18, SH3BGRL2, TRAM2, ITGB5, RAB38, PYROXD2, ASIC2, CPSF4L, TMPRSS13, MPP7, FBXO31, AURKAIP1, HEATR1, SETD7, ZP3, HDAC7, HSD17B2, PGGT1B, STXBP4, IMPG1, MYRF, GABRB1, SLC6A13, ASXL1, GRAMD1C, RTN4, NDFIP1, SGCG, STK32C, ABCA13, ANKRD26, MAPK6, SLC22A10, PLXNC1, DOCK1, KCNK1, PLEKHM3, PKD2, NOX4, KYNU, SMYD3, ROCK1, MAPK10, AXIN2, ELOVL6, HIPK2, WDFY4, PRKCE, TMEM94, PTPRT, TDRD3, GRM4, GATM, GRM8, SLFN12, GFOD2, MYH10, KIAA0040, HOGA1, SYNJ2BP-COX16, PTPRA, NCAM1, PLAT, PCYOX1L, MBNL2, SLC9A4, ATP10D, BMPR1B, DPYD, TNFRSF19, MAEL, MYBPC2, CELA2B, CORIN, DPYSL2, OR51B5, AFG3L2, RIC1, MEIS2, GTF2A2, CYP2C8, DDO, SOS2, PDE3A, ZNF827, KSR2, PPIL1, WNT10A, CDK14, FBP1, RNF121, NUP188, TFEC, WWTR1, ARNT, BBOX1, SERGEF, MAP3K4, UBE2E1, NCKAP5, MBNL1, RASGRP3, DCTD, PES1, PRELID3A, MTA1, DDX60, PRR5L, PGCKA1, COL27A1, AOC1, SPPL3, SEMA7A, SRD5A1, PTPRR, RAE1, PTHLH, GABRG3, MAVS, FMO2, PTPRB, CABP1, CLSTN2, ITGB6, SARAF, PDE3B, SEMA3A, FBLN2, LRP2, HHAT, DNAJC16, ANKFN1, CYP4B1, SLCO1A2, FOLH1, NRG3, UBTD1, PPP1R14C, PTGER3, GABRB3, NAALADL2, ALOX5, RAMP1, TUBA1A, COL14A1, SCD5, LRRN1, PLEKHG1, FEZ2, EML4, SULF1, ICE2, NAV2, RAP1GAP, ADAMTS6, ABCB4, DGKH, PAM, ITGAM, LAMB4, SYNE2, STC1, MUC5AC, UGT3A1, GUCY2C, CCNE1, FLT1, ATP1A4, SLC28A2
Column: 41598_2019_56496_MOESM2_ESM.xlsx-Table_S4-Unnamed_5
Caption: Supplementary Dataset 1

Paper: PMC6934758
